Paper: PMC3437002
Gene lists read by software from the paper's tables and supplementary files (Rummagene). Names were converted to human gene symbols, whatever the organism studied; row order is not kept.

Column: v1.xml-Table_1-Gene
Genes (9): APP CHMP2B FUS GRN MAPT PSEN1 PSEN2 TARDBP VCP
